Paper: PMC4324966
Gene lists read by software from the paper's tables and supplementary files (Rummagene). Names were converted to human gene symbols, whatever the organism studied; row order is not kept.

Column: pone.0117614.s002.docx-0-Symbol
Caption: and subjected to unsupervised hierarchical clustering. This analysis revealed two predominant clusters (Fig. 1, S1–**S2**)  Genes within the type 1 IFN gene signature.Gene order matches clustering in Fig. 1.(DOCX)  Click here for additional data file
Genes (41): IFI6 SEPTIN5 IFI44L IL1RN FOXO4 NPRL3 XAF1 ISG15 REPS2 OASL ATP6V0C ACTA2 CXCR2 IFIT1 NRGN EPSTI1 MT1A MT2A GP9 HERC5 OAS3 LGALS9 IRF7 IFIT3 OAS1 FKBP8 GRINA TMEM140 IFITM3 TSC22D3 CDKN1A PDLIM7 UBE2L6 RSAD2 OAS2 SEC14L1 ITGB5 ACRBP MX1 LY6E TMEM158

Column: pone.0117614.s004.docx-1-SYMBOL
Caption: unique upregulated genes (ranging from 1.5 to 13 fold upregulation, Fig. 3B, S3 and **S4**)  Genes upregulated in patients with a history of relapse compared to patients without a history of relapse.* Average expression (AVG) and standard deviation (SD) in normalized units. P-values are from the associative t-test. Functional annotations are taken from the US National Center for Biotechnology Information (NCBI) database and the literature.(DOCX)  Click here for additional data file
Genes (94): CD52 COX7C CETN3 PSMC6 DBI IFT25 PSMA4 COMMD8 NSMCE2 PFDN5 DCTN6 EEF1E1 EIF1AY UQCRH NDC80 MED7 MRPL3 MRPS33 EEF1B2 RPS4Y2 RPL7 LSM3 ZNF181 RSL24D1 TPRKB MRPL36 COMMD6 LPAR6 HOPX APIP RWDD1 UQCRB ACTR6 TOMM5 SLIRP NDUFS4 RPL26L1 MRPL47 UQCRQ ATP5ME MAF GEMIN6 TATDN1 RPS18 RPL17 MRPL22 GZMA RPS17 RBIS PPIG TMEM126B ANAPC10 RPL26 IFNG KDM5D DDX3Y CD69 MRPL13 NUDCD2 MRPL50 HLA-DRB5 SEC11C ACAT1 UQCRHL METTL18 SARNP PSMA3 ITGB3BP MRPS18C CMC2 NDUFAF2 COXFA4 RPL21 MRPS28 MRPL1 HSPE1 HLA-DRB1 METTL5 MRPL32 COX16 CD244 NDUFS5 ENY2 TAF9 RPL23 ELOVL6 KLRB1 TMA7 RPS27L HINT1 SNRPD2 CALHM6 LSM5 SNRPG

Column: pone.0117614.s001.docx-0-Symbol_1
Caption: and subjected to unsupervised hierarchical clustering. This analysis revealed two predominant clusters (Fig. 1, **S1**)  Genes within the RGS.Gene order matches clustering order in Fig. 1.(DOCX)  Click here for additional data file
Genes (22): RPL9 RPL26 COX7B LPAR6 SNRPG RBIS SLIRP COMMD6 PHF5A HINT1 PFDN5 RSL24D1 LSM3 CD69 TMA7 SARNP MRPS18C HSPE1 COX7C NDUFS4 RPS27L RPS24

Column: pone.0117614.s005.docx-0-Transcript
Caption: CI-0.621 to-0.044, p = 0.023, genes that are both expressed in T helper cells (**S5 Table**)  Correlation of remission plasma levels of ADAMTS13 activity with peripheral blood transcripts.(DOCX)  Click here for additional data file
Genes (8): LPAR6 CD52 MAF KLRB1 HOPX CD244 GZMA IFNG

Column: pone.0117614.s003.docx-1-SYMBOL
Caption: detected 121 unique upregulated genes (ranging from 1.5 to 13 fold upregulation, Fig. 3B, **S3**)  Genes downregulated in patients with a history of relapse compared to patients without a history of relapse.*Average expression (AVG) and standard deviation (SD) in normalized units. P-values are from the associative t-test. Functional annotations are taken from the US National Center for Biotechnology Information (NCBI) database and the literature.(DOCX)  Click here for additional data file
Genes (69): FCGR2A TGM3 ABCG1 BTNL8 HIP1 CXCR1 ASF1B SULF2 S100P DYSF WLS SPAG9 ACOX1 USP10 FOS PDLIM7 PANX2 FPR2 PSG3 NAMPT SDCBP PPP1R3B STARD10 HCAR3 MME RUBCNL TLE3 LAMP2 MAK PTPRC UBN1 NPL MGAM ST6GALNAC2 PRRG4 MCL1 CFAP44 IL6R PICALM SLC43A2 LIMK2 STEAP4 NCF1 ANPEP TRPM6 SIGLEC5 PSG9 CSF2RB PLXNC1 SLC26A8 PAK2 MANSC1 CLEC4E ADGRE2 F2RL1 CR1 CNN2 KRT23 TSC22D3 SIPA1L2 MAPK14 ACTN1 DHRS12 CXCL8 CDA REPS2 VNN2 RAB11FIP1 SERPINA1
